Paper: PMC5378923
Source: Rummagene, which extracts columns of genes from supplementary tables. Genes are given as human symbols even where the study used another organism, and not in the table's order.

Column: emi20172a.nxml--Fragments
Caption: were much higher than those at baseline and in the 4th week (Figure 3, **Table 1**)  The genetic distances at the nucleotide level at basline and during the 4th week and 8th week (10−3 substitutions/site)p1p2p3p4p5p6p7p8p9
Genes (4): EXOSC8, EXOSC9, EXOSC10, EXOSC2
